Paper: PMC9561645 (part 1 of 2)
Gene lists read by software from the paper's tables and supplementary files (Rummagene). Names were converted to human gene symbols, whatever the organism studied; row order is not kept.

Column: mmc2.xlsx-Hoja1-Unnamed_0
Caption: Comparison gene expression analysis between PI3Kα- and PI3Kβ-depleted hESCs (72 h) (**Table S1**)  Table S1. Gene expression changes (> 1.6 and < −1.6 fold-change) in cells depleted of PIK3CB, or PIK3CA, or N/C-MYC (72 h) compared with controls cells
Genes (871): MRPS15, SMAD4, ZNF24, FBXO17, PEG10, SLC2A4, USP6, PAK1IP1, HAUS1, U2SURP, RPS21, ZNF839, KDSR, SQLE, FOXRED1, HMGN1, XRN2, SFXN4, CDC42BPA, KIF20B, CIBAR1, CCNE2, MED10, NUDT21, RABEPK, PRKAR1B, DYNC2H1, PFDN6, DRC12, NUP37, CCNG1, STOML2, PDSS1, ZKSCAN5, TM7SF2, EIF2D, MT1H, RPLP0, HNRNPA1L2, SLC19A1, DEAF1, SMG1, CDCA5, CEP68, RBFOX3, SLC39A10, BEND5, PHB2, FUNDC2, USO1, TGDS, DARS2, RPUSD4, SAP30, ZFP91, TRAPPC11, PDE6D, ARID1A, GAR1, SCPEP1, PMS1, HNRNPD, SIX4, DHX57, ZWINT, STN1, LRPPRC, GABRA5, INTS12, CNTLN, ACTR3B, IMMP2L, CREBZF, HS2ST1, RAPGEF6, SKIC8, NSUN2, SLCO4A1, ADO, DHX15, PKIB, C10orf105, MATR3, CCZ1, IL21R, PEX3, RBBP8, PRPS1L1, TRPC4, RTN4IP1, NIPSNAP2, DRAM1, SMIM13, AP3M1, LAPTM4B, ME2, ACO2, PSD3, KCNS3, ARPC1B, ICE1, HNRNPA2B1, NFKBIB, RAB33A, EGFL8, SUMO3, PRKCD, RPP40, PROSER1, HSD17B6, P4HTM, TMEM64, MAT2A, SCAI, ZSCAN32, NAAA, TRAPPC13, CCM2L, CTBP1, HAUS7, SLC18B1, P4HB, URB2, TFB1M, RFESD, HSPA14, CDK8, CCT6A, YDJC, TCERG1, SAPCD2, ATXN10, NUS1, PLA2G12A, STRADA, OSBPL6, UBE2N, ARHGAP11A, DUSP2, GGA3, TOR3A, FCHO2, ZNF485, USP1, AVL9, COA4, DENND11, MTARC1, RPL39L, PABIR2, FAHD2A, KTN1, ZNF285, SPRED1, BIRC2, INTU, UBE2E3, TUBA1C, YWHAQ, TMEM185B, RAC1, ARL9, SLC35B3, SEC24B, PPP1CC, TM9SF2, ZNF354A, CENPH, PDCD11, DNM1L, DIP2C, SFRP1, UBA2, RAD50, PPFIA1, CNBP, SFT2D1, VDAC1, MYC, USP25, ADISSP, SEC23IP, PABPC3, SRSF10, SASH1, CSNK1G3, SORD, NOLC1, ZNF589, ZNF184, ZNF709, SCLY, HMGXB4, CCL2, KIF17, EIF4G2, MYCN, C2orf76, AURKA, SMARCAD1, NAMPT, RPL5, SEC22C, NSMCE4A, OAZ2, C18orf32, SLC25A22, C17orf58, SACS, PUS3, ESF1, AP4M1, ADAMTS19, EIF1AX, METTL9, DNPEP, SBDS, SPCS1, RBBP6, STX7, KCTD3, RIOX2, IDO1, ETS2, PDS5A, ATP6V1H, CEP44, ATP23, DUS2, NCAPD2, ZNF571, GRAMD1C, GLS2, PSMD6, HDDC2, GMFB, LCORL, TSPAN13, SF3B4, NR1D2, ZNF598, RAB3C, TFRC, DPPA2, FANCL, MTMR6, NCBP2, DLAT, MREG, EPB41L2, BCR, MRS2, NARS1, PPA1, RPS14, NPM1, WDR82, CAPRIN1, MT1M, ANKZF1, PAIP2, LRP10, BAZ1A, TCL1B, ABHD18, SCN4B, HEATR5A, DMKN, ENOPH1, NUP54, OTUD4, NAP1L4, SESN1, OSGEPL1, USP3, RCL1, ENTR1, LGALS8, FBXW11, NOS2, ROR1, PPIAL4A, TCF12, ARL6, CRKL, AHSA1, PSMC6, RIDA, ANKLE2, XPOT, G6PD, MZT1, MTHFD2, MTPAP, GEMIN5, TDRKH, GDI2, HNRNPDL, ZNG1E, MAPK9, RPL34, ZNF721, CD200, PNO1, CYCS, PSMA6, TIMM8A, SLC25A19, RINT1, RABGGTB, PLAA, INTS6L, NME1, ABRAXAS1, DCAF8, MYB, MRPL32, BZW1, PDXDC1, C1QBP, HNRNPH2, WDR4, PPWD1, ATP6V1E1, APEX1, FHIP2A, H2BW2, CMC1, EXOSC3, CYB5A, GFM2, ACTR6, NOTCH1, SENP6, EMG1, SUPT16H, PRRC2C, EXOSC5, ARL5A, GAS1, KIF2A, HDHD5, KLHDC3, SEMA4F, POGLUT2, CCT7, MED28, TSPAN11, AMD1, STX3, KYAT3, SNX6, TOMM70, MTREX, WDR12, RBM26, PLA2G4A, CTNNA1, METTL5, UHRF2, MRPS23, ZZZ3, C1D, VAMP4, SLC1A5, LRRC41, TLR2, LEO1, ANTXR1, RNF2, BRCA1, PSMA5, SPRED2, ST6GAL1, PTMA, HNRNPA3, TATDN1, MAL2, NOB1, PDHX, MACO1, LYAR, TOP2A, UQCC6, APBB2, SPAST, SRSF11, PRKAG1, TMEM230, HIBCH, UCHL5, NEK4, RPL21, ZCCHC14, RUMY1, YARS2, DUT, FRA10AC1, RRM2, FILIP1, CAMKV, NR2C1, CNPY2, MGAT4C, UTS2R, GLDC, ZFP82, HSPA4L, NT5DC3, PPP2CA, SAR1A, DDX18, ACSL1, NDUFAB1, RAB3A, CCNB1, ECE2, GNAI1, UQCRFS1, EFCAB7, CTR9, ISG20L2, ARFGEF3, RAB11FIP3, IARS1, CAPRIN2, ZNF83, SDHB, GANC, VKORC1L1, CDK5RAP1, CNOT8, FUS, HSPA8, LRRC58, ALS2, CDCA7, MRPL40, IMMT, MED4, NOAZFP, NHS, AGAP1, TASOR2, ANKRD16, NAA20, FAR1, CYP2J2, SLC35F2, LAMTOR3, LYPLA1, DCPH1, MSH2, UBQLN1, VRK1, LPCAT1, GOLGB1, GALR3, RXYLT1, TTLL12, AIMP1, CHERP, EGLN2, CCDC74B, VPS13C, BID, SH3BGRL, ERO1A, LDHA, MRPL42, TDG, MRPS28, TOP1MT, PWP2, TSPAN7, HHLA1, PSMD10, PPP6C, ASF1A, EIF4E, TASOR, RMI1, DHX32, ZNF322, TXNDC5, UBXN4, THADA, GLO1, GNPAT, BOD1, CENPV, SLC38A5, KIF21A, MZT2B, AOPEP, UBAC2, GRIP1, CDHR1, AGO2, SCFD2, TATDN2, WRN, YBX3, PPIP5K2, TUBA4A, PRMT9, COQ3, RPL22L1, ADK, TMEM43, SCARA5, TBC1D4, DAD1, TOMM20, SACK1F, MT1G, HMGB1, RFC3, MRPL19, NEBL, GABPA, CCT2, APOC1, MT1A, PAFAH1B3, CDC123, PRPF38B, YBX1, PCNA, APRT, YWHAB, RRN3, NTAQ1, DYRK1A, VDAC3, NEIL3, ERI3, PLA2G4C, EMC8, EIF5B, PCGF6, MPHOSPH8, PRPF40B, ZNF512, GOLPH3, KDR, SH2B2, PRKDC, PREPL, HMGB3, CEBPZ, FAM216A, NTPCR, MAPK1, MRPS5, NRARP, CSTF2, KRTCAP3, ARMCX5, CTPS2, SCRT2, DDX21, ZNF165, GEMIN4, MARS2, USP10, AIDA, PRORP, SUCLA2, ATP5MC1, SDHD, DNAJA3, TIMM23, ITPR3, RPL30, MLEC, BAZ2B, CST1, PHLDA1, EMD, MRPL33, RFK, XRCC5, GDAP1L1, DUS4L, WDR35, HNRNPF, HSD17B7, SCOC, RUVBL1, TMEM47, MTAP, ZMAT3, FZD7, ERGIC2, WDR77, PTGES3, MINPP1, KIDINS220, INSR, PRDX4, FBXO22, TANK, PSMA3, CHRNA5, FARS2, ZNF146, FBXO9, RABEP1, KANK1, SLC6A6, FXYD5, CD320, QTRT1, TRMT61B, ACAT1, CDK20, CACYBP, ACVR2B, OPN3, MAPKAP1, CHAF1B, MED30, EBNA1BP2, HES6, TP53BP2, KDM1A, MPHOSPH9, TUBG2, NUDT2, RNF145, ID3, CUTC, SRPK2, WDR54, IPO4, ARHGAP45, MPZL1, POLR3F, ZBTB11, CHEK2, ACACA, SRP68, URI1, PSME3, CDYL, RCBTB1, UTP15, ALDOC, TFG, PM20D2, HMGN5, CEP192, TP53, AP1S1, CENPP, BHLHE23, CDC25A, RABL6, ZFAND1, BOLA3, SSBP1, CHPT1, IFT56, ASAP1, NDUFS1, EIF2B1, SUMO1, FARSB, RPS26, NF2, RGS16, GEMIN6, ZNF143, ARL6IP6, ZNF175, ITM2C, RAP2A, CNIH1, C6orf62, PNRC2, UAP1, SLC35F1, PCLAF, EIF2B5, ADH5, JMJD6, DDX5, FMNL2, INTS8, SMN1, ESPN, SMC4, DTX4, HACD2, CDKL3, ZHX3, TBC1D16, SLC19A2, CAND1, PTBP3, TMEM63C, DCAF4, NIFK, POC1B, H2AZ2, MAP9, STAM, SAT1, HPDL, DHRS7, DNMBP, ZNF207, UTF1, IMPA2, NUP155, MSH5, ARG2, GOLM1, KARS1, EXTL2, CWC22, EIF4A2, DHFR, RIF1, NFS1, DNAJC19, CLEC2D, NELL2, THAP12, ISCA1, DIDO1, GGT7, CHORDC1, PIPOX, SDHC, CSPP1, NUP88, MCCC2, ELL3, NKRF, PREP, TUB, CKMT1A, KRCC1, LIFR, CRIP3, HLA-DPB1, GLRX3, VPS26B, PRDX3, L2HGDH, COG8, MTHFD1L, NT5C2, GCFC2, EID2, PRMT3, NUP210, NUDT5, DSCC1, CTPS1, HMGCR, SLC39A14, SURF6, UBXN2B, CENPE, NBN, MAP1LC3B, IPO5, ENDOD1, MAK16, RAP2C, NOL6, ENO1, TMX2, NUDT15, SLC4A7, MLH3, NCAPD3, HPRT1, NPC1, SPATA13, SLC6A15, NLE1, ALDH18A1, SH2D5, EIF4B, HEATR1, DCAF13, DEPDC7, PGK1, ANKRD46, DNAAF5, PHB1, SIAH1, IMPDH1, ACLY, SINHCAF, METTL15, ZNFX1, DTD1, PRPS1, PXYLP1, BPNT2, MAP7D3, GSPT1, HMGN4, PNPLA5, MRPL3, CEP63, HSPD1, SPDL1, DDHD2, ST3GAL6, TRPM7, ALG14, AFG3L2, HESX1, NDUFAF5, MIPEP, NCK1, HMG20A, TSEN2, NFKB1, PPAT, DTD2, AMMECR1L, EXO1, ENOSF1, POLE2, PPP1R26, NAA35, MACIR, PAIP1, DAZL, NLN, PASK, BUB1, AHCY, XPO4, ATL3, KAT7, PNISR, HMGCS1, TRAF3IP2, PIGU, HM13, MIEF1, CTAGE15, TESMIN, BLMH, COQ10B, SDAD1, ZNF239, ZNF74, FAHD1, TEX15, BANF1, PARVB, POLR1E, TBC1D7, NLGN4Y, MRPL45, PDIA6, TERT, YWHAH, HERC5, CPVL, KLHL5, MSMO1

Column: mmc2.xlsx-Hoja1-Unnamed_2
Genes (832): SMAD3, SRRT, KDM2B, IQCN, MDH1B, INKA1, PHF20L1, CTNS, CLDN23, PPM1B, OGFRL1, GUSB, CRTC2, SRRM2, STX5, FHIP1B, SELENOP, SLC38A10, AIFM2, RNF216, PTPRU, TMBIM4, CER1, NEXN, MMP24, JPH1, MAGT1, POLR2G, LARP6, SON, SSTR3, TPRKB, CADPS, LHFPL6, WNK2, OLFM1, SERPINB4, CH25H, FGFR1, KIFBP, DNAJC5, ACAP3, EMP2, HSCB, TFIP11, KLF17, PPP1R3B, FANCD2, NIPAL3, IL11, ZNF425, IDNK, VAMP8, COL23A1, CAMK2D, NUP42, CIB2, CABYR, ILDR1, LYSMD4, ZNF587, NDUFC2, CYBC1, ELOB, MYO1C, PPIA, SERPINB6, SPIN1, DPH3, HSPB1, RPA4, SPAG5, MOB1A, PDIA5, MYH11, WDR97, ACTBL2, PHLDA3, MOCS3, PPARD, LAMB3, MPPED2, AXIN2, AMZ1, WNT5A, FAM110C, MYO5A, NIBAN1, PDE6G, HGSNAT, PRAC2, CASP2, PDGFC, TFEB, FGFBP3, BIK, DUSP8, SLC2A6, ITGAV, SNX30, SYNPO2L, MACF1, NACC1, PLXNB2, ALG11, CYB5R2, ZBTB21, SUZ12, TMEM200B, TCIRG1, CTSA, CD8A, AIRE, CASKIN1, THAP3, FLRT3, C5orf24, EDN1, INHBA, GLI2, SERTAD1, CKLF, PDGFA, DENND6A, C19orf33, CRB3, MXD1, ZFP36L1, SOST, ARGLU1, RASD1, JOSD1, PTTG1IP, GCC2, TMEM95, TBC1D2, COX7C, TPM4, NETO2, CACNA1A, FGD5, KIF23, UTRN, SLC16A2, ABRACL, ZNF12, DDX17, MYL11, ABITRAM, ZBTB3, POGZ, NRG1, RAB1A, AP1S2, ATF3, BRD4, SPTAN1, SERPINB3, HMBOX1, FAM20A, CBFA2T2, POMGNT1, PRSS8, EPHA4, LAG3, WDR18, BBX, MTMR14, BCL7C, GJC2, HNRNPA1, CLU, MME, TBC1D9, MRC2, TPCN2, RHOB, LAT2, GPAM, MCAM, KRT18, VASH2, SUCO, MBNL1, LGALS3BP, HLA-C, CLIP3, DAPK3, PLEKHA1, GPX8, EPS15, TMEM11, APOA1, ACKR3, H2BC9, SPON2, H2BC15, RHPN1, IGF2BP2, PTPRK, TRIB1, ERAP1, NR2F1, CTNNB1, SGCB, KRTAP4-11, DLK1, PJA1, LOXL2, SELENOM, CLIP2, CXCR4, IGF2BP1, CHTF18, FGD6, KCNJ2, GLI3, SORBS2, ILK, HEXIM2, CNN1, DSC2, TLK2, FOSL2, TDRD7, LRRC2, ACOT13, LEPROT, NAA60, TEPSIN, TSPYL4, KDM4A, NPNT, GPANK1, VAT1, UCN2, FOXA2, KRABD5, ENPP1, TNRC18, ACTG2, PPM1N, COL4A5, TMOD3, DNAJC9, SERPINE1, GPER1, BAHD1, RPAIN, H3C11, H3C8, CAVIN1, PALLD, EIF4E2, SPINT1, ZIC3, BLVRB, KDM2A, ANKRD45, LDAF1, DNMT3A, DOK3, OCIAD2, STAT6, VASP, IL7R, SFXN5, ALG13, NLGN4X, LGALS3, ACTA1, RAD54L2, MZF1, ATCAY, MGST2, AIG1, PMP22, PSMD14, RABGAP1, GOLGA6L9, HSPA1A, TSHZ3, SERPINH1, PDLIM3, THRA, FYN, MATN2, DMTF1, ATP5IF1, WDR86, H2AC14, HLA-A, HLA-DMA, ARHGAP23, ARSD, HACL1, ZSWIM6, MMP23B, H2AC15, UVSSA, HS3ST1, NEDD4L, MT-CO1, WASL, CALB2, LCP1, KCNE5, XRCC3, RRBP1, NMT1, SH3KBP1, WASHC1, AFDN, CPEB1, IRAG1, CNOT3, SORBS1, PLXNA3, SNPH, GALK1, COL7A1, TCF7, DERL2, NPEPL1, GRK2, IL6ST, ATF5, MAFF, HMOX1, TMEM130, PKIG, CPLX3, PCDHA12, SETBP1, UBE2Q2, HIC2, KIAA1143, ITGA11, DRD2, KLHL3, ACP5, H2AC20, FLVCR1, PHF19, SNAPIN, C12orf75, PEDS1, ZNF837, IKBKB, HERPUD2, CDK19, SACK1E, IL17RC, ENO3, LAMP2, SQSTM1, WBP1L, BST2, SHD, S100A11, TAB2, LAMC2, ZC3H11A, GFOD1, HACD3, WDFY3, POU5F1, TAF13, PHYH, NTNG1, RPL39, ITGA5, IKZF2, RNF25, TAS1R3, PDLIM7, RPS15A, TFPI2, RPL23A, COL8A1, NTRK3, MMP14, TINAGL1, TYMP, YIPF2, TRA2B, MLF1, CRIPT, OLFML2A, GABARAPL1, ZER1, EGR1, FGF2, SLAMF9, DENND5B, ITGB1, RIOK3, LAMB2, NDUFA6, DACH1, OFD1, FNBP1, LPIN3, MTRF1L, BMF, TRAPPC2, ARFGAP2, NFIB, ZNF217, RABEP2, WASHC3, HS3ST5, NPY, SMOC2, NFATC1, PKD1, PYCARD, CREB3L1, ALPL, TAPBP, ANXA8L1, SLC49A3, PRRT3, B2M, MIER3, TRIO, PSD4, SAMD4A, GLIPR1, ZMYM4, SPP1, COL4A4, EXT2, CYGB, MAGEA6, NECTIN2, CALHM4, SERPING1, LRRN2, CCR7, MAFB, BNIP3L, WDR24, IGFBP3, PANX1, ATOSB, COL5A2, PLXND1, MED14, GINS3, PLK2, DROSHA, TESK1, TIMCC, SKIC3, OCRL, COG1, CLMB, CHD7, LAMP5, PATJ, SH3PXD2A, TFPI, RNF222, CAMK2N1, MGLL, NODAL, PBXIP1, SLC66A1, CYP27A1, DYNLT3, ALKAL2, BMP8B, TNFAIP1, SLC44A1, STRIP1, GRB10, CRTC1, HPR, TFF3, VSIG10, KNL1, GPR176, GHRL, OSCP1, QKI, GSC, PTPRM, LIMCH1, EFEMP2, ERCC1, DDAH1, LYPD1, RAB6A, TFAM, MMP9, AIF1, MYL6B, SMOX, EBI3, TRIML2, CALY, ELP6, ATP9A, CDKN2A, ACTN1, HP, NTS, LIMS2, FICD, COL12A1, SOX3, KRABD2, SLC22A23, PCDHB2, CDH13, DDRGK1, FKBP9, PPA2, FAM199X, BOLA2B, VGLL3, ZNF254, UBIAD1, ADM, ZNF707, CASP3, PHYHD1, MAP3K14, TPM2, GTF2A1, SNAPC5, PCNX4, RPS27A, C3AR1, CYP26A1, PLEKHG3, LBH, INTS6, CCDC8, AP2B1, LSM14B, FAM43A, PCDHGA2, ZNF215, GNG12, DENND3, MYOCD, LEFTY2, JPH2, TEAD3, TK1, SHISA4, SULT1A2, CTSO, TUFT1, TSLIG1, PTAFR, TBL1Y, POT1, RPL31, TXNL1, ANXA3, BECN1, YWHAZ, DPEP3, SLFN13, TOMM20L, SH3BGR, TRIT1, NFIL3, SHC2, CCDC107, WDR90, ITPKB, SPTSSA, TRIM54, RHBDD2, MXRA8, NECTIN3, LMNA, CDH15, DCAF16, RAB17, CAPN10, LUC7L, PTHLH, EIF4EBP2, SSC5D, LRRC75B, RTL10, YAP1, LOX, LSP1, CMC2, UPP1, SPIN4, PLEKHA6, LMNB2, B3GNT8, CD36, NDE1, AFAP1L2, PEX39, CST3, NFU1, SECISBP2L, ZNF345, YOD1, H2AC21, ZEB1, SLC46A1, SHC1, SOX2, UCP3, GJB2, ECM1, TGFB1I1, RAPH1, DBN1, DYTN, YY1AP1, DSP, FOXL1, H3C15, RPS6KC1, NTAN1, TFPT, WLS, MRGPRF, LAMA5, PRMT2, KRT15, TWIST1, SPON1, CD52, ACTA2, RIT1, ENTPD1, PACS2, LDHAL6A, TNFRSF10D, ZNF260, CDH2, DPYSL5, CCDC120, SLC40A1, PDGFB, NAA38, IFI27L2, CNTNAP2, SCYL2, EEF1A1, LDLRAD2, EPHB6, DTL, BRI3, H3C1, APCDD1, TCEA1, RBIS, WASF1, LRRC24, TNFAIP6, H3C10, MAPK13, ARLN, SERPINB9, YPEL5, GPR20, FRMD4A, PIN4, TMSB4X, FTH1, PACS1, MAP1B, HABP4, NUAK1, BAZ1B, CUZD1, ZNF248, ZNF497, RYR2, MARCHF6, USE1, EMX1, HSD3B7, CPS1, PHACTR4, STYXL1, FAM111A, PRDX5, ACTR3, CTNND1, CLSPN, SCARA3, EXOC7, TLE2, H2BC3, ACTB, GATD3, NIPAL4, DEFB1, GOLGA3, HIF3A, SEMA5B, FOXN2, EVX1, COL1A2, HELZ2, PLD2, FHL1, UPF2, FST, SLC16A5, CNN2, BTN2A1, TRAPPC4, GCNT4, FBXL18, REEP6, H2AC4, YBEY, KIF5B, IL20RB, GNG11, EMC10, CADM3, DUSP28, EEIG1, RPS29, BAIAP2L2, AMOTL1, BDKRB2, DNAJB5, HAPLN2, ARHGEF10L, H2BC18, SLC1A1, AKAP8, APC, CREB3, H3-3A, S100A6, S100A10, S1PR3, IL32, RBM8A, WNK4, XKR4, RECK, IGFBP5, UBP1, MYL6, YJU2B, H4C13, RCAN2, AREL1, MDH1, STUB1, TRIM37, SYTL1, FAAP20, DNTTIP2, NCAPG, GFRA1, CNTNAP3, PLXDC2, SLC15A3, CLIC3, HES4, HOXA10, CBFB, MT-ND6, CD99L2, PURA, ISG15, MGA, TEP1, GADD45G, CXCL1, CDKN1C, ZNF625, RASGRP2, CRIP1, REST, TIMM9, C1S, MRPL52, MAGED4B, ZFYVE27, SFN, TSPAN6, C6orf47, SRRM3, TMEM114, MMP19, ZNF75A, LEFTY1, SPSB1, TCEAL9, TLE4, FBRSL1, WASHC2C, CCNK, RNF139, ZNF784, EHD2, TMEM59, IL17RA, RTN4, STAT2, CDCP1, PLSCR2, RSPO3, HSP90AA1, PLAU, ID2, ILRUN, GSDMB, HCN4, RUSF1, NCAM1, LMTK3, TBC1D23, CBX1, PPP6R1, PITX2, IGFBP7, OGA, THBS1, SLC38A1

Column: mmc2.xlsx-Hoja1-Unnamed_4
Genes (973): TTC21B, SAA2, QSER1, MED23, POU2F1, DNMT1, NUS1, MARCHF7, BAG2, ATG7, VMP1, INHBA, SET, ILDR1, MAK16, MYC, HIF1A, WDR82, DNAI4, TXNRD3, H3C7, CFAP298, KCTD21, ZNF653, TCL1B, POLR3C, NLGN4Y, ZNF383, RPS4X, SDHAF3, MSX1, RNF216, RPL39L, ELP3, PPP6C, CSRNP1, IQSEC2, RASGEF1A, CADM1, BLTP3A, CCDC85C, PIK3C2B, NECTIN3, ZBED4, RCAN3, PTPN11, C17orf58, ZCCHC7, MEMO1, SLC20A2, C22orf39, CDC40, PPP1R26, BEND7, VPS54, DYNC2LI1, TOR3A, LARP6, EPRS1, MTCL1, SF3B1, TTC9C, KMT2C, CMPK1, CDCA5, PSME3IP1, BRCA2, ELMOD2, HM13, STARD3, PHTF1, TFAP2C, PDE4A, GPX8, RHPN2, SMN1, MATR3, DDX5, EIF2AK4, PLCG1, KRT17, ENTREP3, FANCB, TASOR, DCAF11, FIG4, TRIP4, PSMC1, APP, MAPKAP1, VRK2, UBOX5, FGFR1OP2, MTHFD2, TNNI3, TRPC4, CTF1, SLC25A6, PTBP3, TMEM266, ZNF33A, FBXL12, MED13, DCPH1, HES6, SCN3B, RRAS2, HS2ST1, ZC3H11A, FBXO25, C18orf21, INO80C, MAGEA6, CTNNB1, ATF5, GDF11, PYROXD1, ANXA3, MTDH, GSTA5, DYNC1LI1, HPS3, ZFP82, DHFR, ZBTB40, USP11, E2F6, ATCAY, TMEM116, PRPSAP1, AGMAT, TMEM267, SPG7, FANCF, SMIM20, CHAMP1, PPP6R3, CDC16, NFIB, YBX1, KRT8, GDPD2, PDGFA, CRKL, ZNF850, GDAP2, TMEM186, WTAP, ANAPC1, VDAC2, EFHD2, ZNG1E, METTL22, SFRP1, INCENP, AMD1, RNF2, TMEM45A, WRN, ZNF112, ADAMTS7, MIA3, SYNM, GALNT1, VTA1, COMMD8, WDSUB1, PGRMC2, BBC3, CATSPER2, ARHGAP45, LRRC3B, TASOR2, CCNA2, CYP51A1, HPS4, LRRC3C, AFF4, LSM3, SERP2, KBTBD11, RAC1, DSCC1, CDC27, LSG1, HNRNPH3, SSBP1, FBXO17, DNAJC2, NAE1, TMEM170A, CMTM6, SLC2A1, RECQL5, KCTD1, GANAB, CENPQ, AFTPH, KNTC1, WDHD1, LYSMD4, CNOT8, ZNF207, ZNF853, FHL2, PDLIM7, CUEDC1, RBPJ, BRK1, MCM8, KLF3, RARRES2, FNTA, KGD4, BMP2K, MAP2K4, TNNT2, UBL5, RPS10, KIRREL2, RTF1, IRF2BPL, EIF1AY, GFM2, IGFBP3, PALLD, PEAR1, CORO2B, RUMY1, ATP13A3, CTBP1, DPY19L1, CENPA, NANOS1, XYLT2, CXCL14, CCZ1, PCYOX1, MPP1, PLAT, MTRES1, RSU1, CDH18, MSH6, SLFN12, CEBPG, SRSF10, MTRF1, RBFOX2, RFK, STX7, NUP88, MTIF2, SDHD, ADSS2, NOB1, TRMT1L, STIM2, ENC1, FAM3C, HSPA14, TDRKH, NACC2, CACNG7, SYT1, UBE2Q1, WNK1, RILPL1, BIRC5, HS3ST1, TM9SF2, CDC25A, MYCN, KIF3C, ZC3H14, ARPC1B, CEP55, CHST4, KRABD4, TUBA4A, ZFP36L2, SORBS2, HSD17B7, PDCD2, DLG1, AGPAT4, CBLB, CIT, ARL6IP1, YDJC, HYAL4, RAD54B, C1orf226, QTMAN, DDIT4, PLIN2, CHUK, CNOT7, HSPA8, MRPS15, PIERCE1, RNASET2, KLHL12, API5, PTGIS, TMEM123, FTHL17, CEBPZ, IGF2BP1, RIDA, CCN2, JPT1, MICB, WDR54, EIF5B, MRPL19, RANBP9, HS6ST2, MINPP1, CYFIP2, SLF1, SMCO4, ZNF485, ROR1, CXXC4, FAS, IGFBP6, PLEKHO1, PITPNM3, ZC3H13, ZNF285, SERPINE1, F11R, AGRN, MAP3K7, RPL10, BCCIP, ACACA, KLHL5, GDF1, UBQLN2, DOLK, RAB39B, GTF3C6, PCNP, MDM2, PSAT1, EMP2, GUSB, PACSIN2, TBP, RNF43, JAKMIP2, CCL2, SLC19A3, RPS9, SUMO2, DUSP1, GHITM, AJUBA, ROPN1L, FAM32A, ACADM, SCPEP1, PBRM1, ACVR2B, PSMA1, CYP2J2, MAP4K3, SVBP, FRZB, STOX1, TOP1, ADH5, CDC42SE2, ARB2A, RB1CC1, FAM91A1, NARS1, MLLT10, GSDME, PPP2CA, PRIM1, RPL19, ZNF567, CDC45, LDHB, PCNA, MLYCD, WSCD1, MRPS27, CCT7, SNUPN, ATP5PF, YARS1, BAHD1, PHLDA1, SESN1, RPGR, TM4SF1, ASS1, HESX1, CCDC150, CHRNB1, PRDX3, BZW1, ZNF354A, GATB, TOP2A, TRIM22, TTC13, UBAP2, ORAI3, FUS, KBTBD8, AIM2, CSNK2A1, MARCKS, NDUFS2, CITED2, CERT1, MNAT1, ZNF200, FAM167A, ASTE1, GAPDH, DGKQ, ZFP64, SETD1B, USP4, MAT2B, ST6GALNAC3, RHEBL1, MAP9, PRNP, ABCB8, FBXO10, SOX13, ACTB, TP53I11, FST, MAPRE1, FAM110A, HMGN2, ZNF664, RTKN, CDO1, GPATCH3, UTP20, CLCN4, MESD, RAB23, RPL22L1, CCND1, XPOT, HYLS1, SPRED2, VOPP1, UTP11, TESMIN, ATR, HSPH1, TRIP11, C15orf61, STARD3NL, WHAMM, YWHAB, CLASP1, MRPL50, AMOTL2, KIAA1671, TBL1Y, GSPT1, HPF1, EIF2B1, TENM2, GRTP1, SAMTOR, LCOR, CNIH4, TRAPPC11, CDC42BPA, PHF6, PTDSS2, H4C13, VWCE, ALAS1, KRI1, MYCBP, EYA3, FAM217B, UBE2M, ABCA1, PAK1, LRRC15, LAMB1, RSPO3, TCF7, RCN1, MED10, TBC1D3G, MRPS18B, EXO1, IMMT, EIF2S2, RPP40, NUDT18, RPL21, ACIN1, ARMC7, PTMA, KRTCAP3, DNAAF10, TUB, NRP2, FASTKD1, PTPN18, STIP1, RAD21, RPL39, UBE2N, KPNA4, NUDT5, F3, ITGB1, ARMC10, CEP44, GAMT, PPP2R1B, INSIG1, ZNF814, EIF4E3, RPL17, ELOVL5, ST13, PROCR, FBXW5, SLC9A4, TPST2, SUMO1, CMC1, TTC3, PDCL3, GTF2I, BST2, TSEN2, DUT, CCDC167, SSB, ZNF320, ZNF561, USP1, MYL11, TDRP, RNF144A, CTDNEP1, APIP, PLEKHB2, NOVA1, PEX19, SCAF8, LSM12, ERP29, HHAT, ZNF385C, HSBP1, PRIM2, PNISR, CKS1B, ZNF23, C1orf122, ARHGAP21, PHACTR2, CHCHD5, SAFB2, GCFC2, PTPRK, CNOT2, LRRC17, TTL, ZMYM4, MECP2, H3-3B, NUPR1, PLAU, PIK3CA, RB1, STK24, AHCY, HACE1, TMEM185B, SDCBP, CYRIB, RECQL, ZMAT3, USP10, NPTX2, SLC16A9, JMJD6, CILK1, ZNF571, GLI1, CFDP1, MIGA1, GEMIN4, KCNJ12, TXNIP, CDK1, PSTK, MEF2D, L3HYPDH, RHOQ, RAD1, PTTG1IP, CDC123, HMGB3, SIAH1, UGGT2, PRMT6, INHBE, SULF2, ANP32E, RBBP4, UBXN4, GSG1, CDC37, SLIT2, SLC2A4, LRRN1, OAZ2, KIF1B, ZNF497, SMU1, ENOPH1, NUDT6, CALM2, CDKN1B, ANKRD9, PRUNE2, TUBG2, NCBP2, B9D2, HSP90AA1, PABPC1, DYNLL2, SZRD1, CHCHD6, EIF4G2, C1orf21, TBC1D7, CHAF1B, NAALADL2, CFAP77, TMEM106B, BBS9, PHB2, NRBF2, ACOX2, DDX59, STRADA, OSBPL3, COG6, SPP1, ARL6IP6, ADGRB2, ATF1, HAGH, ICAM1, TRUB2, UNC79, CDK5, CDH8, RPF1, USP13, ULBP1, IRS2, ATG5, BIRC6, LCA5, C4orf33, SLC6A8, PPA2, CDH6, ARPC2, SPSB2, YTHDF2, NDC80, SNRK, RPS21, KSR2, GRB10, HRAS, PMP22, UBXN2B, TARS1, ITGB1BP1, ZNF598, KIAA0753, ZFTA, CDYL, FJX1, VAMP1, ZCCHC3, NEK4, ATL3, CDC14C, SNRPN, TMEM17, VSIR, GATA6, H4C2, SCN4B, GEMIN6, ACO2, NAMPT, CEP192, WDR53, ADAR, DEF8, PIMREG, MAP3K4, NDUFS4, TCERG1, IGSF1, PRKDC, YBX2, ANKRD42, TENT5C, FANCL, COPS8, NAA20, STX3, EMC3, SIRT4, MSH2, ZNF384, MDH1, CCDC74B, MSL3, UROS, IRX1, FBXL5, CREM, LSM2, NUP50, CCT4, EIF3I, AMMECR1, SEC14L1, COX7C, ZDHHC3, SPA17, MFAP3, SMG1, TMEM47, UCHL5, ACD, FANCI, KTI12, HNRNPA1L2, SF3A3, APTX, GLT8D1, RCBTB1, ABCB7, TSPAN11, VSNL1, MAP3K12, ZNF684, MRPL3, UBE2E1, PDIA6, MRPS16, DLC1, GLRX3, FABP3, DDX6, NPL, BOLA3, HNRNPC, TSLIG3A, ISCA2, MYL10, SLC16A12, VTI1A, CEBPB, ZNF335, SPEN, CFL2, OSCP1, RPL6, RGS5, EIF2D, GNAI1, APPL2, MIPEP, PTTG1, MYO1B, SURF4, ZNF185, EBNA1BP2, HSPA1A, GADD45A, LRRC4, FDXR, RPL31, RPL7, MB21D2, FAM13A, PRDX4, DDX25, EIF3L, AHNAK, SUSD6, ZNF669, PHYH, MZT1, AKIRIN2, SULT1A2, FBXL13, GLS2, ENO1, ZSWIM1, USP37, ITSN1, COL9A3, EPHA2, SRRT, NGEF, KIF20A, CAPN5, CISH, MSL2, ATM, SDC1, CCNB1, ISCA1, CELF2, TM7SF2, FAM20B, PPHLN1, HSPA4L, EIF4E, RPS6, PFKL, ATP4A, CHRM2, ZZZ3, URI1, THY1, P4HA2, PCDH11X, JDP2, TTF1, ESF1, MSMO1, DPYSL2, RPL10A, HDDC2, TIMM17A, HAAO, GALM, NSFL1C, AGL, WWOX, PAK1IP1, GAL3ST1, SNAPC1, SPRED1, ZNF721, POLR3K, GABPB1, COA1, TMEM64, LIMCH1, ARMC1, NUDT14, VPS35L, NBN, SP5, PHF12, AARSD1, SLC37A1, KCNB1, MTHFD1L, TSPAN18, TMEM14C, IMPDH1, MORF4L1, KRCC1, WTIP, SLC25A3, CAMK2G, ZNF672, NEBL, ARL14EP, GOLPH3, TLE4, MEF2B, PAIP1, TIMM8B, MALSU1, CDV3, ABHD6, MRPL37, NR2F6, JMJD1C, SLC2A3, ZNF227, COBLL1, VEZF1, ZBTB1, SMARCA5, DLGAP1, RBM48, ZSCAN20, CDK10, LRP8, GADD45GIP1, CTNNAL1, ADI1, ERC2, CDC42EP3, NGFR, ADISSP, STK40, SELENOI, LYN, PI4KA, CNST, YTHDF3, TRMT10B, TRIM59, MOB1A, FRAS1, RNF149, AFDN, MOCOS, RHOBTB3, HERC5, CTPS1, WDR91, ALG13, YWHAH, NUDT21, SNRPD2, PARK7, VGLL4, DCHS1, TALDO1, OSGEPL1, CNOT11, MRPL45, KDM2B, TMEM200A, NOC3L, PLAC9, S1PR5, NR6A1, RPAP1, PLPPR2, OSBPL6, XPO5, HACD1, MIEF1, IFRD1, TFRC, RAB7A, PSME2, MYLK, SMAD4, DYRK1A, DHRSX
